Paper: PMC11256332
Gene lists read by software from the paper's tables and supplementary files (Rummagene). Names were converted to human gene symbols, whatever the organism studied; row order is not kept.

Column: ao4c01317.nxml-Table_1-HPPs; ao4c01317_si_001.pdf-6-Protein
Genes (6): BRCA1 BRCA2 PALB2 PTEN STK11 TP53

Column: ao4c01317_si_001.pdf-5-Protein_Targets
Genes (5): BRCA1 BRCA2 PALB2 PTEN STK11

Column: ao4c01317_si_001.pdf-7-Protein
Genes (5): BRCA1 BRCA2 PTEN STK11 TP53
